Source: Rummagene, which extracts columns of genes from supplementary tables. Genes are given as human symbols even where the study used another organism, and not in the table's order.

Genes (11): ATP5PF, F10, F11, F12, F2, F3, F5, F7, F8, F9, MAMLD1
Column: 13099_2024_Article_622.nxml-Table_6-FamilyNo

Paper: PMC11186246
